Paper: PMC8636680
Source: Rummagene, which extracts columns of genes from supplementary tables. Genes are given as human symbols even where the study used another organism, and not in the table's order.

Column: mmc3.xlsx-Sheet2-Table_S2_Enriched_Cellchat_pathways_for_our_scRNA_data
Caption: Multimedia component 3
Genes (23): APP, CD22, CD48, CD86, CD96, CHDH, CRYGC, F11R, FN1, ICOS, IL1A, IL2, MIF, NCAM1, PECAM1, PTPRC, SELL, SELPLG, SEMA3F, SPP1, THBS1, TNF, VSIR
